Paper: PMC9732337
Source: Rummagene, which extracts columns of genes from supplementary tables. Genes are given as human symbols even where the study used another organism, and not in the table's order.

Column: 41467_2022_Article_35354.nxml--Gene_s; 41467_2022_35354_MOESM4_ESM.xlsx-Supplementary_Data_2-Unnamed_0
Caption: To determine if trait-associated SVs discovered in TOPMed are independent of previously reported GWAS SNVs/indels9,10,**2**  Single nucleotide variants (SNVs) and small insertions and deletions (indels) in linkage disequilibrium (r2 ≥ 0.75) with structural variants associated with hematological traits-RAB7ASRPRB, TF, TOPBP1C3orf36, LINC02000, RAB6B, SLCO2A1, SRPRB, TFPSORS1C1CCND3ATXN2HBA1, HBQ1, HBA2HBA1, HBA2, HBQ1FAM234ACAPN15KCNJ18TMPRSS6
Genes (8): ATXN2, CAPN15, CCND3, FAM234A, KCNJ18, PSORS1C1, RAB7A, TMPRSS6
